Paper: PMC11680653
Gene lists read by software from the paper's tables and supplementary files (Rummagene). Names were converted to human gene symbols, whatever the organism studied; row order is not kept.

Column: 894_2024_Article_6226.nxml-Table_3-dCAF-82
Genes (9): C2 C3 C4A C5 C6 C7 C9 SET ZHX2
